Paper: PMC9393425
Gene lists read by software from the paper's tables and supplementary files (Rummagene). Names were converted to human gene symbols, whatever the organism studied; row order is not kept.

Column: fnins-16-953417.nxml--Gene
Caption: the 2–ΔΔCt method. The sequences of primers used in this study are listed in **Table 1**  Primer sequences for qRT-PCR assaysGAPDHNR2ANR2BnNOSHO-1
Genes (5): GAPDH, GRIN2A, GRIN2B, HMOX1, NOS1
